Paper: PMC6766082
Gene lists read by software from the paper's tables and supplementary files (Rummagene). Names were converted to human gene symbols, whatever the organism studied; row order is not kept.

Column: 3865121.f1.xlsx-ingredients_targets_drugban-TARGETGENE
Caption: The direct target proteins of chemical ingredients of the five herbal medicines in CYXX prescription in the DrugBank database  Click here for additional data file
Genes (322): GAPDH SNCA SELENOP PVR A2M GAPDHS ACTB C4BPA PCYT1B C8B SERPINA3 SERPINF2 C9 CFB KRT6A EIF6 ARF6 S100A2 AZGP1 APOE F12 RUVBL2 MT3 CPN1 KRT9 CAST MT1A FKBP1A APOA2 HDAC8 APLP1 INS ESR2 GLRA1 ATP1A1 ITIH4 ANXA5 PRDX2 JCHAIN A1BG KDM5D PAM RPSA H1-4 PARK7 JUP IDH3A P3H3 EEF1A1 C8G CHRNA7 PSPH F13B HNF4A CP AFM CLU APOC3 PTGS1 PIM1 C5 DCD BCHE BBOX1 AHSP TRAPPC3 ALPP PPT1 PLOD1 APOL1 OGFOD1 ALKBH2 ABL1 BMP4 GSN FN1 ACTG1 APOH SERPINA7 CFH TNNC2 DAND5 C4BPB PTGES3 SERPINA1 ITIH1 IGFALS IL3 SERPINA6 SIVA1 HBB HSP90B1 NR1H2 SEC14L2 EGLN1 EIF3F FGA TNNC1 MT2A SEMG1 HNRNPA2B1 TLR4 GUCA1A PPP3CA IAPP ASPA LRG1 P4HTM UGT3A1 HSPA13 RCVRN TKT CLIC1 APLP2 AOC1 PEBP1 HSPA2 AHR PCDH19 SERPINF1 APCS PPP3R1 P4HB C4B PIK3CG HPR ATP5F1C ALOX5 S100A8 EGLN3 NR1H3 SERPING1 HRNR PGLYRP2 CYB5R3 APOD PCYT1A HNRNPH1 CYP1B1 ARF1 ATP5F1A CSNK2A1 TAB1 CCS C1R C1QBP STK17B MGMT CSNK2B ECI2 P3H1 LDHA GSR S100B CALR SF3B3 SERPIND1 PHOSPHO1 AHSG MMP9 B2M TP73 LY96 C8A STIP1 SLC23A1 GM2A CBR1 C1QC KRT5 EGLN2 KLKB1 POLB PKIA PLD1 LYAR NQO2 S100A7 AKR1A1 LCT TUBB PGK1 SF3A2 IDH3G HSPA8 PRKACA KRT8 HNRNPL APOA4 FXN PLA2G2D DBH DSP PPBP APOBR APP ALKBH3 TAC3 UGDH UTRN BDKRB1 FEN1 TUBA3C ARG1 HSPA5 C1S GPI C3 PMP2 ATP2C1 TFRC RPS2 CALM1 ALDOA HNF4G NEIL2 CACNA1C ACHE TTR TUFM S100A4 LALBA MDM2 ACY1 EIF4A1 HBA1 PLG ANXA4 PGAM1 IGLL1 CBX5 KRT16 VTN PKM HTT ATP5F1B ENO1 SERPINC1 OGFOD2 TF PRDX6 CLEC3B BDNF PARP1 P4HA1 RHO RANBP1 ITIH2 HDAC1 PHYH FTH1 GOT1 PLOD2 TP53 ACTN1 S100A9 SERPINE1 P3H2 MGP CFL1 PDCD6 SFPQ BRCC3 SRSF1 C1QB PRDX1 PAEP HSP90AA1 NR1I2 PLOD3 CEBPB NME1 MPG NEIL1 PPIA SPTBN1 F2 HCK NCOA1 LUM APOA1 TPI1 CYP2C8 ESR1 HDAC4 HIBCH ITIH3 AHCY YWHAB TMLHE SOD1 UBA1 PLD2 RACK1 PRNP FCN3 S100A13 HEPHL1 AKR1C3 CFI GSS HDGF PSME1 SCO1 KNG1 SHBG PZP HNRNPH3 PON1 AGT APOC2 KRT14 HSPD1 KRT10 KRT1 PPARA ORM2 CPN2 KRT2 COMP PDIA3 SERPINA4
